Paper: PMC7718919
Source: Rummagene, which extracts columns of genes from supplementary tables. Genes are given as human symbols even where the study used another organism, and not in the table's order.

Column: 41598_2020_Article_78231.nxml--Gene
Caption: and Other. The allele counts and numbers were retrieved from gnomAD browser32 (last accessed 1**4**)  Comparison of MAF at the clinically actionable variants in UAE population and gnomAD populationsAfABCB1ABCC4ABCG2CES1CYP2B6CYP2C19CYP2C8CYP2C9CYP4F2DPYDGSTP1NAT2NUDT15SLC28A3SLCO1B1UGT1A1UGT1A4
Genes (17): UGT1A4, NUDT15, ABCB1, SLC28A3, ABCG2, ABCC4, CYP2C8, CYP2C9, NAT2, GSTP1, DPYD, CYP2C19, SLCO1B1, UGT1A1, CYP4F2, CYP2B6, CES1
